Source: Rummagene, which extracts columns of genes from supplementary tables. Genes are given as human symbols even where the study used another organism, and not in the table's order.

Genes (6): GLTP, SPP1, SLC24A3, UPP1, APOC1, ISG20
Column: CAM4-10-6881-s002.docx-3-Gene; CAM4-10-6881.nxml--Gene_symbol
Caption: and GSE127265 were obtained from GEO (https://www.ncbi.nlm.nih.gov/geo/). 15 Detailed information is summarised in Table **S1**  Table S1‐S4  Click here for additional data file

Paper: PMC8495282
